Source: Rummagene, which extracts columns of genes from supplementary tables. Genes are given as human symbols even where the study used another organism, and not in the table's order.

Genes (15): MAP2 AIF1 POU4F2 ATOH7 IL1B RBPMS PTPRC DLG4 CNTF GFAP TUBB3 CTBP2 ITGAM SCGN FGF2
Column: iovs-62-13-26.nxml--Primary_Antibodies
Caption: cell immunostaining. The primary and secondary antibodies used in this study are presented in **Table 2**  Primary and Secondary Antibodies and Their Working DilutionsTargetATOH7MAP2TUBB3POU4F2RBPMSDLG4SCGNCTBP2GFAPIBA1CNTFFGF2IL1BITGAMPTPRCSecondary AntibodiesAntibodyDonkey anti-Rabbit IgG (H+L) Highly Cross-Adsorbed Secondary Antibody, Alexa Fluor 546Donkey anti-Mouse IgG (H+L) Highly Cross-Adsorbed Secondary Antibody, Alexa Fluor 647Donkey anti-Mouse IgG (H+L) Highly Cross-Adsorbed Secondary Antibody, Alexa Fluor 546Donkey anti-Goat IgG (H+L) Cross-Adsorbed Secondary Antibody, Alexa Fluor 54Goat anti-Guinea Pig IgG (H+L) Highly Cross-Adsorbed Secondary Antibody, Alexa Fluor 633Donkey anti-Sheep IgG (H+L) Cross-Adsorbed Secondary Antibody, Alexa Fluor 647Goat anti-Mouse IgG2a Cross-Adsorbed Secondary Antibody, Alexa Fluor 546Goat anti-Mouse IgG1 Cross-Adsorbed Secondary Antibody, Alexa Fluor 647

Paper: PMC8556558
